Paper: PMC6884554 (part 3 of 4)
Source: Rummagene, which extracts columns of genes from supplementary tables. Genes are given as human symbols even where the study used another organism, and not in the table's order.

Column: 41598_2019_54514_MOESM2_ESM.xlsx-cluster4-assos_with_disease
Caption: Dataset 2
Genes (1632): ABCA2, ABCB9, ABCC10, ABCF1, ABCG4, ABHD16A, ABL1, ABR, ACAD8, ACADVL, ACAP1, ACAP3, ACIN1, ACP2, ACSF3, ACTB, ACTL6B, ADAM15, ADAMTS13, ADAMTS15, ADAMTS8, ADAMTSL2, ADAMTSL3, ADAP1, ADCK5, ADCY4, ADD1, ADRA1A, ADSS1, AGAP2, AGBL5, AGER, AGPAT1, AGRN, AGTRAP, AGXT, AIF1, AIP, AIPL1, AJUBA, AK1, AK8, AKT1, ALAS1, ALDH3B2, ALDOA, ALOX12, ALOX12B, ALOX15, ALOX15B, ALOXE3, ALPG, ALPI, ALPK3, ALPP, AMIGO3, AMT, AMZ1, ANKLE1, ANKMY1, ANKRD13D, ANKRD52, ANKRD9, ANKS1A, ANO9, ANXA7, AP1G2, AP1M1, AP5B1, APEH, APLNR, APLP2, APOA1, APOC3, APOF, APOM, APPL1, AQP10, AQP12A, ARHGAP1, ARHGAP9, ARHGEF15, ARHGEF2, ARL3, ARMC12, ARMC9, ARMH3, ARPC1A, ARPC2, ARRB2, ARRDC2, AS3MT, ASB6, ASCC1, ASCL1, ASGR1, ASPA, ASPG, ASPH, ASPHD1, ASS1, ASTL, ATAD3A, ATAD3B, ATAT1, ATF5, ATF6B, ATG16L1, ATG2A, ATN1, ATP13A1, ATP1B2, ATP2A1, ATP2A2, ATP2A3, ATP5F1B, ATP5ME, ATP5MF, ATP5MG, ATP6V0A2, ATP6V1G2, ATP8B1, ATP8B2, ATRIP, ATXN2L, ATXN7L1, AURKAIP1, AURKB, B3GALT4, B3GALT6, B3GAT1, B3GNT3, B4GALNT1, BABAM1, BACE1, BAD, BAG5, BAG6, BAK1, BAP1, BAX, BAZ2A, BBS1, BCAN, BCAT2, BCKDK, BCL2L12, BCL2L2, BCL6B, BCL7A, BCL7C, BCL9L, BDH1, BEST1, BET1L, BFAR, BGLAP, BICRAL, BLM, BLTP2, BLTP3A, BOK, BORCS7, BORCS8, BRD2, BRF1, BRSK1, BSCL2, BSN, BST2, BTG1, BTRC, BUD31, C12orf42, C12orf43, C12orf57, C14orf180, C1QBP, C1QTNF5, C1R, C1S, C1orf167, C2, C3orf18, C6orf15, C6orf47, C8G, CA8, CA9, CABP2, CABP4, CACFD1, CACNA1B, CACNA1D, CAD, CALHM1, CALHM2, CALHM3, CALY, CAMK2G, CAMKK1, CAMKK2, CAMKV, CAMSAP1, CANX, CAPN10, CARD8, CARD9, CBFA2T3, CBL, CCDC183, CCDC25, CCDC42, CCDC51, CCDC62, CCDC63, CCDC68, CCDC92, CCHCR1, CCS, CCT3, CD19, CD248, CD27, CD37, CD3D, CD3G, CD4, CD72, CD74, CD9, CDC25A, CDC42BPB, CDC42BPG, CDCA3, CDCA5, CDHR3, CDHR5, CDIPT, CDK11B, CDK2, CDK4, CDKN1A, CDSN, CDT1, CEBPE, CEL, CELF2, CEP164, CERCAM, CFAP251, CFAP263, CFAP43, CFAP70, CFAP99, CFL1, CGB5, CGREF1, CHCHD1, CHCHD3, CHD7, CHDH, CHFR, CHID1, CHLSN, CHRM1, CHRM4, CHRNA2, CHRNB1, CHRND, CHRNE, CHRNG, CHST12, CIB1, CIB3, CIBAR2, CIDEB, CILP2, CINP, CISH, CKAP5, CKB, CKS1B, CLCN6, CLEC10A, CLIC1, CLIP1, CLIP2, CLPS, CLTB, CLU, CLUH, CLVS1, CNNM2, CNOT1, CNOT6, CNPY2, CNTF, CNTROB, COA8, COG4, COL11A2, COL17A1, COL26A1, COL5A1, COL6A3, COL7A1, COMMD5, COMP, COPS7B, COQ10A, COQ4, COTL1, COX4I1, COX8A, CPAMD8, CPLX1, CPNE5, CPNE6, CPPED1, CPSF4, CPT1C, CPTP, CRABP2, CRAT, CREB3, CREB3L1, CRISPLD2, CRK, CRLF1, CRTC1, CRTC3, CRY2, CRYBA1, CS, CSNK2A2, CSNK2B, CSPG5, CSTPP1, CTBP1, CTDSP1, CTF1, CTNS, CTSD, CTSF, CUEDC2, CUL9, CUTA, CXCL16, CXCR5, CYBA, CYC1, CYCS, CYP11B1, CYP11B2, CYP17A1, CYP21A2, CYP27B1, CYP2W1, CYP3A5, DAG1, DAGLA, DAP3, DAXX, DBH, DBN1, DBP, DCAF12, DCP1A, DCST1, DCST2, DDAH2, DDB2, DDIT3, DDIT4, DDR1, DDX31, DDX39B, DDX55, DDX6, DEF6, DGAT1, DGKD, DGKQ, DGKZ, DHDH, DHRS1, DHTKD1, DHX16, DHX30, DHX33, DIABLO, DIP2C, DIS3L2, DKKL1, DLG1, DLG4, DNAH10, DNAH2, DNM1, DOC2A, DPAGT1, DPH7, DPM3, DPYSL2, DRD4, DSCAML1, DUSP2, DUSP22, DVL1, DVL2, DYNC1H1, ECD, ECHS1, EFEMP2, EFHD1, EFNA3, EFNA4, EFNB3, EGFL7, EGFL8, EHBP1L1, EHMT1, EHMT2, EIF2B1, EIF2B4, EIF4E2, EIF4H, ELN, ELP3, ELSPBP1, EMC8, EMG1, EMILIN1, EMP3, ENDOG, ENG, ENO2, ENO3, ENTREP3, EPHB4, EPHX2, EPO, EPS15L1, EPS8L2, ERCC4, ESCO2, ESRRA, ETV7, EXOC2, EXOC3L4, EXOSC2, F12, F2, F2RL3, FADS1, FADS2, FADS3, FAF2, FAM149B1, FAM193A, FAM20C, FAM221A, FAM222B, FAM32A, FANCE, FARP2, FBXL19, FCGRT, FCHO1, FCN1, FCN2, FDPS, FEN1, FERMT3, FES, FGF21, FGF8, FGFR3, FGFR4, FIBP, FIS1, FKBP2, FKBP5, FKBP8, FKBPL, FLOT1, FLT3LG, FLT4, FNBP1, FNDC4, FOSL1, FOXH1, FOXN1, FPGS, FTH1, FTL, FUBP3, FUOM, FURIN, FUS, FUT2, FUT7, FXR2, FXYD6, GABARAP, GAK, GAPDH, GARIN5B, GARNL3, GATAD2A, GBA1, GBF1, GBGT1, GCKR, GDF1, GDF15, GEMIN4, GFPT2, GIGYF2, GINS3, GIT1, GLB1L3, GLE1, GLI1, GLOD4, GLS2, GLT6D1, GLT8D2, GLYAT, GLYCTK, GMIP, GML, GMPPB, GNA12, GNAI2, GNAT1, GNB3, GNL3, GNMT, GOLGA3, GON4L, GOT2, GP1BA, GPAA1, GPANK1, GPATCH4, GPBAR1, GPC1, GPER1, GPNMB, GPR132, GPR152, GPR162, GPR20, GPR35, GPSM3, GPT, GPX1, GRIK4, GRIN1, GRIN2D, GRK4, GRK6, GRM2, GRM4, GRPEL1, GSDME, GSTP1, GTF2H4, GTF2IRD1, GTF3C4, GTF3C5, GUCY2D, GYS1, H2AX, HAX1, HCAR1, HCAR2, HCAR3, HDAC4, HDAC7, HDLBP, HEMK1, HES6, HES7, HESX1, HIC1, HIGD2A, HINFP, HINT2, HIP1R, HIRIP3, HK3, HLA-B, HLA-DMA, HLA-DMB, HLA-DOA, HLA-DPA1, HLA-DPB1, HLA-E, HMBS, HMCN2, HMGA1, HNF1A, HNRNPA2B1, HOMER3, HPD, HPS6, HRAS, HRC, HSD17B14, HSD17B6, HSD17B8, HSF1, HSH2D, HSP90AA1, HSP90B1, HTT, HYAL1, HYOU1, IDUA, IER3, IFI30, IFITM1, IFITM10, IFITM2, IFITM3, IFRD2, IFT172, IFT54, IGF2BP3, IL10RA, IL11, IL12RB1, IL17C, IL17RB, IL23A, IL25, IL31, IL6R, ILKAP, ILRUN, IMPDH2, INA, ING5, INHBC, INHBE, INPP5D, INSL3, INTS11, IP6K1, IP6K3, IQCE, IQCN, IQGAP3, IQSEC1, IRF3, IRF4, IRF7, IRF8, IRF9, ISG15, ITGAE, ITGAL, ITGAM, ITGAX, ITIH1, ITIH3, ITIH4, ITPR3, IZUMO1, JAG2, JAK3, JAM3, JRK, JUND, KAT5, KAT8, KAZALD1, KCNA7, KCNIP2, KCNJ13, KCNJ14, KCNK4, KCNN3, KCNT1, KCTD20, KDM2B, KHK, KHNYN, KIAA0513, KIAA2013, KIF1A, KIF23, KIF26A, KIF3C, KIF5A, KIFC1, KLC1, KLF2, KLHDC8B, KLHL26, KLHL36, KLHL6, KLK1, KLK15, KLK2, KLK3, KLK4, KLK5, KLK6, KLK7, KLK8, KMT2A, KMT2E, KNTC1, KRTAP5-6, LAG3, LAMB2, LAMC3, LAT, LAT2, LCN1, LCN2, LDB1, LEMD2, LETM1, LHB, LHFPL3, LHX3, LIG1, LIMK1, LIN7B, LMNA, LMNTD2, LPAR5, LPCAT3, LPXN, LRP1, LRP4, LRRC55, LRRC8A, LRRFIP1, LSM2, LSM4, LSP1, LST1, LTA, LTB, LTB4R, LTB4R2, LTBP3, LTBR, LTC4S, LY6D, LY6E, LY6G5B, LY6G5C, LY6G6C, LY6G6D, LY6G6F, LYNX1, LYPD2, LZTS2, MAD1L1, MADD, MAEA, MAFA, MAML1, MAN1B1, MAN2A2, MAP4, MAP4K2, MAPK13, MAPK14, MAPK3, MAPK8IP1, MAPK9, MAPKAPK3, MARK2, MARK3, MAU2, MAZ, MBD6, MCCD1, MCM7, MDC1, MEAK7, MED11, MED22, MED27, MEF2B, MEF2D, MEN1, METTL1, METTL16, METTL25B, MFN2, MFRP, MFSD6L, MICA, MICB, MIIP, MINK1, MIP, MKLN1, MLF2, MLN, MMP14, MOB2, MOK, MON1A, MOSPD3, MPDU1, MPHOSPH9, MPIG6B, MPV17, MPV17L2, MROH1, MROH2A, MROH5, MRPL11, MRPL2, MRPL20, MRPL23, MRPL24, MRPL34, MRPL41, MRPL43, MRPL49, MRPL51, MRPL52, MRPS16, MRPS18A, MRPS18B, MRPS2, MRTFB, MS4A1, MSANTD1, MSH5, MSMP, MSS51, MST1, MST1R, MSTO1, MTA1, MTCH1, MTCH2, MTG1, MTHFR, MTX1, MUC1, MUC2, MUC21, MUC3A, MUC6, MUCL3, MUS81, MVD, MVK, MYBBP1A, MYBPC2, MYBPC3, MYH10, MYH14, MYH6, MYH7, MYL11, MYL3, MYL5, MYO18A, MYO1A, MYO1C, MYO9B, MYOZ1, MYRF, NAB2, NACC2, NAPRT, NBEAL2, NCAN, NCAPD2, NCAPD3, NCOR2, NCR3, NCS1, NDEL1, NDRG4, NDST2, NDUFA10, NDUFA13, NDUFAF3, NDUFS3, NDUFV1, NEK4, NEK6, NELFA, NES, NEU1, NEU2, NEURL1, NFATC4, NFE2L3, NFKB2, NFKBIL1, NFRKB, NGDN, NGEF, NICN1, NISCH, NLGN2, NLRP1, NLRP6, NLRX1, NMB, NME6, NOLC1, NOP9, NOTCH1, NOTCH4, NPPA, NPPB, NPPC, NPR2, NPVF, NPY, NR1H2, NR1H3, NRL, NRXN2, NSD1, NSD2, NSMF, NT5C2, NT5DC3, NTF4, NTM, NTNG2, NTRK1, NUCB1, NUDT1, NUDT13, NUDT22, NUDT3, NUDT8, NUFIP2, NUGGC, NUP160, NUP210, NUP214, NUP62, NUP98, NWD1, NXN, NXNL1, NYNRIN, OASL, OBP2B, ODAD1, ODF2, OGFOD2, OLFM1, OPCML, OR1E1, OR1E2, OR2V2, OR2Y1, OR3A3, OR4D10, OR9Q1, OR9Q2, OS9, OSBP, OSBPL3, OST4, OTOS, OVOL1, OXA1L, P2RX4, P2RX7, P3H3, P4HA1, PACS1, PACS2, PACSIN1, PAEP, PAFAH1B1, PAFAH1B2, PAH, PASK, PBK, PBRM1, PBX2, PBX4, PC, PCGF3, PCK2, PCSK7, PDCD1, PDE4C, PDE4DIP, PDE6B, PDE6D, PDE8A, PDGFA, PDZD7, PELP1, PER1, PER2, PFAS, PFDN6, PGPEP1, PHB2, PHF1, PHF12, PHF19, PHF21A, PHF23, PHLDB1, PHRF1, PI16, PIEZO1, PIGG, PIK3AP1, PIK3R2, PIK3R5, PIM1, PIP4K2C, PIPOX, PITPNM2, PITPNM3, PITX3, PKLR, PKP3, PLA2G10, PLA2G4C, PLAAT2, PLAAT4, PLAU, PLCB3, PLD2, PLD4, PLEC, PLEKHA4, PLOD1, PLOD3, PLSCR3, PLXNA4, PLXNB1, PMEL, PMF1, PMPCA, PMVK, PNKD, PNKP, PNOC, PNPLA1, PNPLA2, PODXL, POLA2, POLD1, POLDIP2, POLE, POLH, POLL, POLN, POLR2A, POMT1, POU5F1, PPARD, PPM1G, PPM1M, PPP1CC, PPP1R10, PPP1R13B, PPP1R14B, PPP1R15A, PPP1R18, PPP1R3E, PPP1R7, PPP2R5C, PPP3CB, PPP4C, PPP6R1, PPRC1, PPT2, PPTC7, PRC1, PRDM10, PRDX5, PREB, PRELID1, PRG3, PRKAR1B, PRKAR2A, PRKCD, PRMT1, PROCA1, PRPF8, PRPH2, PRR3, PRRC2A, PRRT1, PRRX2, PRSS53, PRSS54, PRSS8, PSCA, PSD, PSMB6, PSMB8, PSMB9, PSMD1, PSMD9, PSME2, PSORS1C1, PSORS1C2, PTCD1, PTCRA, PTGDS, PTGES, PTGES2, PTGES3, PTH1R, PTK2B, PTMA, PTMS, PTPN6, PTPRCAP, PTPRJ, PTRH1, PYCARD, PYGM, QSOX2, R3HDM2, RAB10, RAB1B, RAB24, RAB25, RAB2A, RAB3A, RAB3IL1, RAB5B, RABGGTA, RAD9A, RALGPS1, RAP1GAP2, RAPGEF1, RAPSN, RASGEF1C, RASGRP2, RASIP1, RASSF1, RASSF7, RBM5, RBM6, RBMS2, REC8, RECQL4, RELA, REXO4, RFC2, RFT1, RFXANK, RGL2, RGP1, RGS12, RGS14, RHOA, RHOD, RHOG, RILP, RILPL1, RING1, RIPK3, RIT1, RNASEK, RNF123, RNF130, RNF212, RNF214, RNF26, RNF31, RNF4, RNF41, RNF44, RNF5, RNH1, RNPEPL1, ROM1, RPA1, RPAIN, RPL10A, RPL12, RPL13A, RPL18, RPL28, RPL35A, RPL7A, RPLP1, RPLP2, RPS11, RPS18, RPS6KA4, RPS6KB2, RTN3, RUFY1, RUSC2, RUVBL2, RXRA, RXRB, SACK1E, SAG, SAPCD1, SARDH, SARM1, SART1, SAT2, SBNO1, SCAF1, SCAMP3, SCAP, SCARA3, SCARA5, SCARF1, SCGB1A1, SCGB1D1, SCGB1D2, SCGB2A2, SCGB3A1, SCLY, SCN2B, SCN4B, SCNN1A, SCNN1D, SCT, SCUBE3, SDF2, SDF4, SDHAF2, SDR9C7, SEBOX, SEC11A, SEC24C, SEC61A2, SEMA3B, SEMA3F, SEMA3G, SEMA4A, SEMA4B, SEMA4G, SENP3, SERPINE1, SERPINF1, SERPINF2, SERPING1, SET, SETD1A, SETD2, SETX, SEZ6L2, SF1, SF3B3, SFMBT1, SFR1, SFTA2, SFXN2, SFXN3, SGSM2, SH2B1, SH2D2A, SH2D3C, SH3BP2, SH3GL3, SH3GLB2, SH3PXD2A, SHARPIN, SHBG, SHC1, SHISA5, SHISA9, SHMT2, SHPK, SIDT2, SIGIRR, SIK3, SIN3B, SIPA1, SIRT3, SIT1, SKP1, SLC11A1, SLC12A9, SLC13A2, SLC13A5, SLC16A11, SLC17A7, SLC22A11, SLC22A12, SLC22A6, SLC22A7, SLC22A8, SLC25A11, SLC25A20, SLC25A25, SLC25A35, SLC25A42, SLC25A44, SLC26A6, SLC26A8, SLC27A1, SLC27A4, SLC28A1, SLC29A2, SLC2A4, SLC2A6, SLC34A1, SLC35G6, SLC37A4, SLC38A3, SLC39A13, SLC39A4, SLC39A7, SLC3A2, SLC43A2, SLC43A3, SLC44A4, SLC46A1, SLC5A6, SLC6A1, SLC7A7, SLC7A8, SLCO3A1, SLF2, SLK, SMARCC1, SMG6, SMIM29, SMYD4, SNAPC4, SNCB, SNX19, SOHLH1, SORL1, SOX15, SPAG5, SPATA19, SPATA22, SPATA31H1, SPDEF, SPI1, SPIB, SPMIP4, SPN, SPNS2, SPON2, SPRYD4, SPTAN1, SPTBN2, SQSTM1, SRF, SRPK1, SRPK2, SRR, SRRT, SRSF3, SSBP4, SSH2, SSR2, SSU72, ST14, STAB1, STAB2, STAG3, STAT2, STAT6, STIM1, STIP1, STK10, STK31, STK38, STKLD1, STX4, STX5, STXBP1, SUFU, SUGP1, SULT2B1, SUN1, SUOX, SURF1, SURF2, SURF4, SV2B, SWAP70, SYNGAP1, SYPL1, SYT11, SYT7, SYT8, TAC3, TACC3, TADA2B, TAF11, TAGLN, TALDO1, TAOK1, TAOK2, TAP1, TAP2, TAPBP, TAPBPL, TAS1R3, TBC1D10C, TBC1D14, TBC1D22B, TBCC, TBX10, TBX6, TCF19, TCF4, TCL1A, TCL1B, TCOF1, TCP11, TCTA, TDG, TDRD9, TEAD2, TEAD3, TEKT1, TEX44, TFDP1, TFR2, TGM1, THAP4, THY1, TIMELESS, TIMM10, TIMM22, TINF2, TKFC, TKT, TLE3, TLR9, TM4SF5, TM7SF2, TMED2, TMEM120B, TMEM127, TMEM129, TMEM134, TMEM143, TMEM150B, TMEM161A, TMEM175, TMEM217, TMEM223, TMEM225B, TMEM250, TMEM258, TMEM38A, TMEM45B, TMEM79, TMEM89, TMEM8B, TMPRSS13, TMPRSS4, TNF, TNFAIP1, TNFAIP2, TNFRSF18, TNFRSF1A, TNFRSF1B, TNFRSF4, TNFRSF8, TNFSF12, TNFSF12-TNFSF13, TNFSF13, TNIP2, TNK1, TNNC1, TNNI2, TNNT3, TNXB, TOLLIP, TONSL, TOP6BL, TOR1A, TOR1B, TOR2A, TOX, TP53, TPI1, TPM3, TPM4, TRA2A, TRAF1, TRAF2, TRAF3, TRAF4, TRAIP, TRAPPC1, TRAPPC4, TREH, TREX1, TRIM72, TRIM8, TRPT1, TRPV1, TSC1, TSFM, TSPAN31, TSR1, TSSK4, TSSK6, TTF1, TUBB, TUFM, TULP1, TWF2, TWIST2, TXNL1, UACA, UBA7, UBAC2, UBAP1, UBAP2, UBE2J2, UBQLN4, UBR2, UBTD2, UCN, UGT1A1, UGT1A10, UGT1A3, UGT1A4, UGT1A5, UGT1A6, UGT1A7, UGT1A8, UGT1A9, UIMC1, UNC119, UNC13A, UNC5A, UQCC2, UQCRC1, USP10, USP2, USP20, USP4, USP40, USP54, USP6, UVSSA, VAMP1, VAMP2, VARS1, VARS2, VAV2, VEGFB, VGF, VKORC1, VPS11, VPS13D, VPS33B, VPS37B, VPS52, VPS53, VRK3, VTN, VWA7, VWF, WBP1L, WDR20, WDR46, WDR81, WEE1, WRAP53, WSCD1, XPO5, XRCC3, YBX2, YPEL3, YPEL4, YWHAE, YY1AP1, ZBTB12, ZBTB22, ZBTB42, ZBTB7B, ZBTB9, ZC3H10, ZC3H18, ZC3H3, ZDHHC24, ZDHHC7, ZFAND2A, ZFHX2, ZFP62, ZFP91, ZFPM1, ZFYVE21, ZFYVE28, ZMYND11, ZNF101, ZNF16, ZNF251, ZNF34, ZNF408, ZNF473, ZNF513, ZNF592, ZNF605, ZNF646, ZNF664, ZNF689, ZNF7, ZNF718, ZNF76, ZNF774, ZNF785, ZNF79, ZNF93, ZNRD2, ZSCAN25, ZSWIM8, ZSWIM9, ZXDC, ZZEF1

Column: 41598_2019_54514_MOESM2_ESM.xlsx-cluster5-Gene_symbol
Caption: Dataset 2
Genes (353): ABTB1, ACRV1, ACTL8, ADGRB2, ADIPOR2, ADRA2C, AGMAT, AHDC1, AHRR, AKR7A2, AKR7A3, AKR7L, ALDH4A1, ANKK1, ANKRD2, ANO1, ARHGEF10L, ARID1A, ASCL2, ATP5IF1, AUNIP, AVPI1, BICD2, BSDC1, BSX, BYSL, C10orf62, C11orf21, CACNA1C, CACNA2D4, CAPZB, CASP9, CATSPER4, CCDC127, CCDC15, CCDC167, CCDC27, CCDC28B, CCND3, CCR6, CD164L2, CD52, CD81, CDON, CELA2A, CELA2B, CEP104, CEP85, CHEK1, CLDN25, CLMP, CMTR1, CNKSR1, COL16A1, CPT1A, CRB2, CRTAM, CRYBG2, CTRC, CTTN, DCDC2B, DCP1B, DCPS, DDI2, DDX25, DENND10, DENND1A, DFFB, DHCR7, DHDDS, DNAJC16, DNAJC8, DOCK8, DOK7, DRD2, EFHD2, EI24, EIF3A, EIF3I, EMC1, ERC1, ERGIC1, ESAM, EXOC3, EXOSC1, EXTL1, EYA3, FABP3, FADD, FAM110D, FAM167B, FAM229A, FAM76A, FBLIM1, FBXL14, FCN3, FERRY3, FEZ1, FGF19, FGF3, FGF4, FGF6, FGR, FHAD1, FKBP4, FOXM1, FOXRED1, FRS3, FYRD1, GAL, GAPVD1, GLP1R, GMEB1, GPATCH3, GPN2, GPR3, GPR31, GRAMD1B, GTPBP4, HCRTR1, HDAC1, HEPACAM, HEPN1, HK1, HKDC1, HMGN2, HOGA1, HSPA5, HSPA8, HTR3A, HTR3B, HTRA3, HYLS1, IDI1, IDI2, IFFO2, IFI6, IGF2, IGHMBP2, IGSF21, INS, INS-IGF2, IPPK, IQCC, ITFG2, JAKMIP1, JHY, KANK1, KBTBD12, KCNIP1, KCNQ1, KDF1, KHDRBS1, KLHDC7A, KPNA6, LARP4B, LCK, LCP2, LDLRAP1, LIN28A, LRPAP1, LRRC14B, LRRC47, LRTM2, MACO1, MAN1C1, MAP3K6, MAPKAP1, MARCKSL1, MARVELD1, MCM2, MDFI, MDGA1, MED18, MED20, MEGF6, MGLL, MMS19, MORN4, MRGPRD, MRGPRF, MRPL21, MRTO4, MSANTD2, MTFR1L, MVB12B, NADSYN1, NCAM1, NKAIN1, NR0B2, NRGN, NRIP2, NUDC, NXPE1, NXPE4, OLFML1, OR10G4, OR10G7, OR10G8, OR10G9, OR10S1, OR4D5, OR6M1, OR6T1, OR6X1, OR8A1, OR8B12, OR8B2, OR8B3, OR8B4, OR8B8, OR8D1, OR8D2, OR8D4, OR8G1, OR8G5, PADI6, PAFAH2, PANX3, PAQR7, PATE1, PATE2, PATE3, PATE4, PAX7, PBX3, PDCD6, PDIK1L, PEF1, PGAM1, PGC, PHACTR4, PI4K2A, PIGV, PKNOX2, PLEKHG4B, PLEKHM2, PLET1, PODXL2, PPFIA1, PPFIBP2, PPP1R8, PPP6C, PRICKLE4, PRMT8, PTAFR, PTP4A2, PTS, PUS3, RAB42, RABEPK, RCC1, RCC2, RHNO1, ROBO3, ROBO4, RPA2, RPS6KA1, RPUSD4, RRP12, RUVBL1, SAYSD1, SCAI, SCN3B, SDHA, SEC61A1, SELENON, SERINC2, SERPINB1, SERPINB9, SESN2, SFN, SH3BGRL3, SH3TC1, SHANK2, SIAE, SIRAL1, SLC25A34, SLC30A2, SLC37A2, SLC66A1, SLC9A1, SLC9A3, SMIM1, SMPDL3B, SNRNP40, SPA17, SPEN, SPOCD1, SRPRA, STMN1, STRBP, STT3A, STX12, SYTL1, TAF12, TAS1R2, TEAD4, TENT5B, TESMIN, TFEB, TH, THEMIS2, TINAGL1, TIRAP, TMEM218, TMEM222, TMEM225, TMEM234, TMEM39B, TMEM82, TMPRSS5, TOMM6, TP73, TPRA1, TPRG1L, TRIM63, TRNAU1AP, TRNP1, TRPM5, TSPAN32, TSPAN9, TSSC4, TSSK3, TTC12, TULP3, TXLNA, UBE2R2, UBR4, UBTD1, UBXN11, UQCRHL, USP28, USP49, VSIG2, VWA5A, WASF2, WDTC1, WFS1, WNT5B, WRAP73, XKR8, ZBTB16, ZBTB17, ZCCHC17, ZDHHC16, ZDHHC18, ZFAND3, ZFYVE27, ZNF202, ZNF593, ZNF683, ZW10

Column: 41598_2019_54514_MOESM2_ESM.xlsx-cluster5-assos_with_disease
Caption: Dataset 2
Genes (202): ACRV1, ACTL8, ADGRB2, ADIPOR2, ADRA2C, AGMAT, AHRR, AKR7A2, AKR7A3, ALDH4A1, ANKK1, ANKRD2, ANO1, ARHGEF10L, ASCL2, ATP5IF1, AUNIP, AVPI1, BSX, BYSL, CACNA1C, CACNA2D4, CAPZB, CASP9, CATSPER4, CCDC27, CCDC28B, CCND3, CCR6, CD81, CDON, CELA2A, CELA2B, CHEK1, CLMP, CMTR1, COL16A1, CPT1A, CRB2, CRYBG2, CTRC, CTTN, DCP1B, DDI2, DDX25, DENND1A, DFFB, DHCR7, DHDDS, DOCK8, DRD2, EIF3A, EMC1, ERC1, ERGIC1, ESAM, FABP3, FADD, FAM167B, FAM76A, FCN3, FERRY3, FEZ1, FGF19, FGF3, FGF4, FGF6, FGR, FHAD1, FKBP4, FOXM1, FOXRED1, FRS3, GAL, GAPVD1, GLP1R, GPR3, GRAMD1B, GTPBP4, HCRTR1, HDAC1, HK1, HKDC1, HOGA1, HTR3A, HTR3B, HTRA3, HYLS1, IDI1, IDI2, IFFO2, IFI6, IGF2, IGHMBP2, IGSF21, INS, IPPK, JAKMIP1, KANK1, KBTBD12, KCNIP1, KCNQ1, KLHDC7A, LARP4B, LCK, LCP2, LDLRAP1, LRPAP1, LRTM2, MACO1, MAN1C1, MAP3K6, MAPKAP1, MCM2, MDFI, MDGA1, MED20, MGLL, MMS19, MRPL21, MRTO4, MSANTD2, MVB12B, NADSYN1, NCAM1, NR0B2, NRGN, NRIP2, NXPE1, NXPE4, OR10G4, OR6X1, PADI6, PAFAH2, PAX7, PBX3, PGC, PI4K2A, PKNOX2, PPFIBP2, PPP6C, PRICKLE4, PRMT8, PTAFR, PTP4A2, PTS, RABEPK, RCC2, RHNO1, ROBO3, ROBO4, RPA2, RPS6KA1, RPUSD4, RRP12, RUVBL1, SCAI, SCN3B, SDHA, SERPINB1, SFN, SH3TC1, SHANK2, SIAE, SLC25A34, SLC30A2, SLC9A1, SLC9A3, SPA17, SPEN, STMN1, STRBP, STT3A, TAS1R2, TFEB, TH, THEMIS2, TIRAP, TMEM218, TMEM225, TMPRSS5, TP73, TRPM5, TSPAN9, TTC12, TULP3, UBE2R2, UBR4, USP49, VSIG2, VWA5A, WDTC1, WFS1, WNT5B, ZBTB16, ZBTB17, ZDHHC16, ZFAND3, ZFYVE27, ZNF202, ZNF683, ZW10

Column: 41598_2019_54514_MOESM2_ESM.xlsx-cluster6-Gene_symbol
Caption: Dataset 2
Genes (10): AKR1D1, ATP6V0A4, CHRM2, CREB3L2, DGKI, KIAA1549, PTN, SVOPL, TMEM213, TRIM24

Column: 41598_2019_54514_MOESM2_ESM.xlsx-cluster6-assos_with_disease
Caption: Dataset 2
Genes (9): AKR1D1, ATP6V0A4, CHRM2, CREB3L2, DGKI, KIAA1549, PTN, TMEM213, TRIM24

Column: 41598_2019_54514_MOESM2_ESM.xlsx-cluster7-Gene_symbol
Caption: Dataset 2
Genes (9): ABCB1, ABCB4, CROT, DMTF1, ELAPOR2, GRM3, RUNDC3B, TEX47, TMEM243

Column: 41598_2019_54514_MOESM2_ESM.xlsx-cluster7-assos_with_disease
Caption: Dataset 2
Genes (8): ABCB1, ABCB4, CROT, DMTF1, ELAPOR2, GRM3, RUNDC3B, TEX47

Column: 41598_2019_54514_MOESM2_ESM.xlsx-cluster8-Gene_symbol
Caption: Dataset 2
Genes (13): CEP162, CYB5R4, DOP1A, ME1, MRAP2, NT5E, PGM3, PRSS35, RIPPLY2, RWDD2A, SNAP91, TBX18, UBE3D

Column: 41598_2019_54514_MOESM2_ESM.xlsx-cluster8-assos_with_disease
Caption: Dataset 2
Genes (11): CEP162, CYB5R4, ME1, MRAP2, NT5E, PGM3, PRSS35, RIPPLY2, SNAP91, TBX18, UBE3D

Column: 41598_2019_54514_MOESM2_ESM.xlsx-cluster9-Gene_symbol
Caption: Dataset 2
Genes (9): CGAS, DDX43, DPPA5, KHDC1, KHDC3L, MTO1, OGFRL1, OOEP, RIMS1

Column: 41598_2019_54514_MOESM2_ESM.xlsx-cluster10-Gene_symbol
Caption: Dataset 2
Genes (12): CAMK4, FBXL17, FER, MAN2A1, MCC, PJA2, SLC25A46, STARD4, TMEM232, TSLP, WDR36, YTHDC2

Column: 41598_2019_54514_MOESM2_ESM.xlsx-cluster10-assos_with_disease
Caption: Dataset 2
Genes (11): CAMK4, FBXL17, FER, MAN2A1, MCC, SLC25A46, STARD4, TMEM232, TSLP, WDR36, YTHDC2

Column: 41598_2019_54514_MOESM2_ESM.xlsx-cluster11-Gene_symbol
Caption: Dataset 2
Genes (5): DIMT1, KIF2A, NDUFAF2, SMIM15, ZSWIM6

Column: 41598_2019_54514_MOESM2_ESM.xlsx-cluster12-Gene_symbol
Caption: Dataset 2
Genes (12): CNOT8, FAM114A2, FAXDC2, GALNT10, GEMIN5, GRIA1, HAND1, KIF4B, LARP1, MFAP3, MRPL22, SAP30L

Column: 41598_2019_54514_MOESM2_ESM.xlsx-cluster12-assos_with_disease
Caption: Dataset 2
Genes (8): GALNT10, GEMIN5, GRIA1, HAND1, KIF4B, MFAP3, MRPL22, SAP30L

Column: 41598_2019_54514_MOESM2_ESM.xlsx-cluster13-Gene_symbol
Caption: Dataset 2
Genes (7): AADAT, CBR4, CLCN3, HPF1, MFAP3L, NEK1, SH3RF1

Column: 41598_2019_54514_MOESM2_ESM.xlsx-cluster13-assos_with_disease
Caption: Dataset 2
Genes (5): AADAT, CBR4, CLCN3, NEK1, SH3RF1

Column: 41598_2019_54514_MOESM2_ESM.xlsx-cluster14-Gene_symbol
Caption: Dataset 2
Genes (21): A4GNT, ARMC8, CEP70, CLDN18, DBR1, DZIP1L, EPHB1, ESYT3, FAIM, IL12A, IL20RB, MRAS, MSL2, NCK1, NME9, PCCB, PIK3CB, PPP2R3A, SLC35G2, SOX14, STAG1

Column: 41598_2019_54514_MOESM2_ESM.xlsx-cluster14-assos_with_disease
Caption: Dataset 2
Genes (14): A4GNT, CEP70, EPHB1, FAIM, IL12A, IL20RB, MRAS, NCK1, NME9, PCCB, PIK3CB, PPP2R3A, SOX14, STAG1

Column: 41598_2019_54514_MOESM2_ESM.xlsx-cluster15-assos_with_disease
Caption: Dataset 2
Genes (8): ADAMTS9, ATXN7, LRIG1, PRICKLE2, PSMD6, SNTN, SYNPR, THOC7

Column: 41598_2019_54514_MOESM2_ESM.xlsx-cluster16-Gene_symbol
Caption: Dataset 2
Genes (8): DCLK3, EPM2AIP1, GOLGA4, ITGA9, LRRFIP2, MLH1, TRANK1, WDR48

Column: 41598_2019_54514_MOESM2_ESM.xlsx-cluster16-assos_with_disease
Caption: Dataset 2
Genes (6): DCLK3, EPM2AIP1, ITGA9, LRRFIP2, MLH1, TRANK1

Column: 41598_2019_54514_MOESM2_ESM.xlsx-cluster17-Gene_symbol; 41598_2019_54514_MOESM2_ESM.xlsx-cluster17-assos_with_disease
Caption: Dataset 2
Genes (6): CNTN4, CNTN6, CRBN, IL5RA, LRRN1, TRNT1

Column: 41598_2019_54514_MOESM2_ESM.xlsx-cluster18-Gene_symbol
Caption: Dataset 2
Genes (44): ANKRD44, AOX1, BOLL, BZW1, C2orf66, C2orf69, CASP10, CASP8, CCDC150, CFLAR, CLK1, COQ10B, CREB1, DES, DNAH7, DNPEP, FLACC1, FTCDNL1, GTF3C3, HECW2, HSPD1, HSPE1, HSPE1-MOB4, HYCC2, INO80D, KCTD18, MARS2, MOB4, NDUFS1, NIF3L1, NOP58, ORC2, PGAP1, PLCL1, PPIL3, RFTN2, SATB2, SF3B1, SGO2, SPATS2L, SPEG, STK17B, SUMO1, TYW5

Column: 41598_2019_54514_MOESM2_ESM.xlsx-cluster18-assos_with_disease
Caption: Dataset 2
Genes (26): ANKRD44, AOX1, BOLL, C2orf69, CASP10, CASP8, CFLAR, COQ10B, CREB1, DES, DNAH7, FLACC1, HECW2, INO80D, MARS2, NDUFS1, NIF3L1, PGAP1, PLCL1, PPIL3, RFTN2, SATB2, SPATS2L, SPEG, STK17B, SUMO1

Column: 41598_2019_54514_MOESM2_ESM.xlsx-cluster20-Gene_symbol; 41598_2019_54514_MOESM2_ESM.xlsx-cluster20-assos_with_disease
Caption: Dataset 2
Genes (8): ACVR2A, EPC2, KIF5C, LYPD6B, MBD5, MMADHC, ORC4, RND3

Column: 41598_2019_54514_MOESM2_ESM.xlsx-cluster21-Gene_symbol
Caption: Dataset 2
Genes (35): ANGPTL1, ASTN1, BRINP2, C1orf116, C4BPA, C4BPB, CAMK1G, CD34, CD46, CD55, CR1, CR1L, CR2, DYRK3, FAM20B, FCAMR, FCMR, G0S2, HSD11B1, IL10, IL19, IL20, IL24, LAMB3, MAPKAPK2, PAPPA2, PFKFB2, PIGR, PLXNA2, RALGPS2, RASAL2, RCOR3, SEC16B, TRAF5, YOD1

Column: 41598_2019_54514_MOESM2_ESM.xlsx-cluster21-assos_with_disease
Caption: Dataset 2
Genes (28): ANGPTL1, ASTN1, BRINP2, C4BPA, C4BPB, CAMK1G, CD34, CD46, CR1L, CR2, FAM20B, FCAMR, HSD11B1, IL10, IL19, IL20, IL24, LAMB3, MAPKAPK2, PAPPA2, PFKFB2, PIGR, PLXNA2, RALGPS2, RASAL2, RCOR3, SEC16B, TRAF5

Column: 41598_2019_54514_MOESM2_ESM.xlsx-cluster22-Gene_symbol
Caption: Dataset 2
Genes (6): CYP26B1, DYSF, EMX1, EXOC6B, SFXN5, SPR

Column: 41598_2019_54514_MOESM1_ESM.xlsx-Table_S1-Table_S1_List_of_346_genes_with_putative_association_with_SCZ_identified_by_the_PGC_and_other_studies
Caption: networks of interactions between the extended regions of the 346 SCZ-associated genes (Supplementary Table **S1**)  Dataset 1
Genes (333): ABCB9, ACD, ACTR5, ADAMTSL3, AKT3, ALDOA, AMBRA1, ANKRD44, ANKRD63, ANP32E, APH1A, ARHGAP1, ARL3, ARL6IP4, AS3MT, ASPHD1, ATG13, ATP2A2, ATP5MK, ATPAF2, ATXN7, BAG5, BCL11B, BOLL, BORCS7, BRINP2, BTBD18, C11orf87, C12orf42, C16orf86, C1orf54, C2orf69, C3orf49, CA14, CA8, CACNA1C, CACNA1I, CACNB2, CCDC39, CD14, CD46, CDC25C, CDK2AP1, CENPM, CENPT, CHADL, CHRM4, CHRNA3, CHRNA5, CHRNB4, CIART, CILP2, CKAP5, CKB, CLCN3, CLP1, CLU, CNKSR2, CNNM2, CNOT1, CNTN4, COA8, COQ10B, COXFA4L2, CR1L, CREB3L1, CSMD1, CTNNA1, CTNND1, CTRL, CUL3, CYP17A1, CYP26B1, CYP2D6, DDX28, DGKI, DGKZ, DNAJC19, DND1, DOC2A, DPEP2, DPEP3, DPP4, DPYD, DRC3, DRD2, DRG2, DUS2, EDC4, EFHD1, EGR1, ENKD1, EP300, EPC2, EPHX2, ERCC4, ESAM, ESRP2, ETF1, F2, FAM53C, FANCL, FES, FIMP1, FURIN, FUT9, FXR1, GALNT10, GATAD2A, GDPD3, GFOD2, GFRA3, GID4, GIGYF2, GLT8D1, GNL3, GOLGA6L4, GPM6A, GRAMD1B, GRIA1, GRIN2A, GRM3, GSDME, HAPLN4, HARBI1, HARS1, HARS2, HCN1, HIRIP3, HPF1, HSPA9, HSPD1, HSPE1, HYKK, IGSF9B, IK, IMMP2L, INA, INO80E, IREB2, ITIH1, ITIH3, ITIH4, KCNB1, KCNJ13, KCNV1, KCTD13, KDM3B, KDM4A, KLC1, KMT5A, L3MBTL2, LCAT, LRP1, LRRIQ3, LUZP2, MAD1L1, MAN2A1, MAN2A2, MAPK3, MARS2, MAU2, MDK, MED19, MEF2C, MMP16, MPHOSPH9, MSANTD2, MSL2, MTRFR, MUSTN1, MYO15A, MYO1A, NAB2, NAGA, NCAN, NCK1, NDUFA13, NDUFA2, NDUFA6, NEK1, NEK4, NEMP1, NFATC3, NGEF, NISCH, NLGN4X, NOSIP, NRGN, NRN1L, NT5C2, NT5DC2, NUTF2, NXPH4, OGFOD2, OSBPL3, OTUD7B, PAK6, PARD6A, PBRM1, PBX4, PCCB, PCDHA1, PCDHA10, PCDHA2, PCDHA3, PCDHA4, PCDHA5, PCDHA6, PCDHA7, PCDHA8, PCDHA9, PCGF6, PDCD11, PHETA2, PITPNM2, PJA1, PLA2G15, PLCB2, PLCH2, PLCL1, PLEKHO1, PODXL, PPP1R13B, PPP1R16B, PPP2R3A, PPP4C, PRKD1, PRR12, PRRG2, PSKH1, PSMA4, PSMB10, PSMD6, PTGIS, PTN, PTPRF, PUS7, R3HDM2, RAI1, RANBP10, RANGAP1, RCN3, REEP2, RERE, RFTN2, RGS6, RILPL2, RIMS1, RRAS, SATB2, SBNO1, SCAF1, SDCCAG8, SELENOH, SEPTIN3, SERPING1, SEZ6L2, SF3B1, SFXN2, SGSM2, SHISA8, SHMT2, SLC12A4, SLC32A1, SLC35G2, SLC38A7, SLC39A8, SLC45A1, SLC4A10, SLC7A6, SLC7A6OS, SMDT1, SMG6, SNAP91, SNORC, SNX19, SPCS1, SREBF1, SREBF2, SRPK2, SRR, STAB1, STAC3, STAG1, STAT6, STIMATE-MUSTN1, SUGP1, TAC3, TAF5, TAOK2, TBC1D5, TBX6, TCF20, TCF4, THAP11, THOC7, TLCD3B, TLE1, TLE3, TM6SF2, TMCO6, TMEM219, TMTC1, TMX2, TNFRSF13C, TOM1L2, TRANK1, TRIM8, TRMT61A, TSNARE1, TSNAXIP1, TSR1, TSSK6, TYW5, UQCC5, VPS45, VRK2, VSIG2, WBP1L, WBP2NL, WDR55, XRCC3, YPEL3, YPEL4, ZDHHC5, ZFYVE21, ZMAT2, ZNF408, ZNF536, ZNF804A, ZSCAN2, ZSWIM6
